Paper: PMC5519621
Gene lists read by software from the paper's tables and supplementary files (Rummagene). Names were converted to human gene symbols, whatever the organism studied; row order is not kept.

Column: fmicb-08-01344.nxml--Resistance_profile
Caption: Table **1**  Antibiotic resistance profiles of methicillin-resistant S. aureus (MRSA) strains isolated from food confiscated from passengers of non-EU-flights or at a land border, 2012–2015RP0RP1RP2RP3RP4RP5RP6RP7RP8RP9RP10RP11RP12RP13
Genes (9): PDCD2, CRB1, PRPF8, RP2, IMPDH1, RHO, PRPF31, RP9, RP1
